Source: Rummagene, which extracts columns of genes from supplementary tables. Genes are given as human symbols even where the study used another organism, and not in the table's order.

Genes (392): HSPA8 GAP43 GAPDH RAC1 RPS8 MAPK1 ANK2 CD200 RPS2 RAB7A DNAJC6 APP DNAJA2 RPN2 RPL19 OXCT1 COX7A2 DUSP3 ATP5PF THY1 DLD HNRNPK HSPB1 KRT10 ATP5F1D CS PDXK NSF PTGDS HSPA4 RNH1 ARL6IP5 NDUFS2 PSMB2 CAP2 ATP5MF SLC1A2 H1-4 COX6C POR AQP1 ECHS1 ALDH5A1 CLTC SLC2A1 ATP5PD PSMA5 MARCKS FASN SLC25A3 ALDH2 CAPZA2 CTNNA1 CKB CALM3 PSMC6 CLDN11 SLC25A12 RAB6B CCT8 MT-ND1 CCT3 IDH2 SUCLG1 PURA OPA1 GNA11 GNAO1 ADD2 PSMB4 SFPQ REEP5 L1CAM ANXA5 RPS6 GLS EEF1A1 ST13 LYPLA2 ANXA11 HK1 HAPLN1 KCNA3 PREP CANX MDH2 PSMB5 SLC25A11 RPN1 FGB PFN2 PLP1 MT-ND5 IQSEC1 GPD2 H4C6 LETM1 PRKDC ALB HPRT1 ADD1 LAP3 GFAP CCT6A ARHGDIA RPL9 EPB41L1 SOD1 NDUFS5 TOMM70 GNAQ PRKACB NCAM1 PRDX5 ATP1B1 TPM1 HP PPIA CAT VCP RAB35 CDH13 ATP5F1C GOT1 MAG PGK1 AP2S1 ATP6V1C1 UQCRB UQCRC2 MT-ND4 RPL23A GNG2 NDUFV1 PRKAR2B ATP1B2 TUBB4A ITGB1 MAP1B SLC1A3 SNAP91 LY6H DLST CRKL KPNA6 AP2B1 HNRNPH3 PYGB TXN P4HB TPI1 SLC4A1 A2M DDAH1 SLC1A4 HSPE1 GOT2 EEF2 ATP6V0D1 AKR1A1 AK1 CYC1 PRDX6 PGM1 MT-ND2 PEBP1 GPM6A FGG DIRAS1 ALDH7A1 DSTN FTL CTNNB1 UQCRC1 CD38 CNTNAP1 PHB1 RAB10 PSMB3 NME2 HSPD1 PKM SNRPD1 CSE1L CD44 DYNLL1 HSPA9 NAP1L1 GARS1 USP5 GSN CACNA2D1 LAMP2 PC EPB41L3 MT-ATP6 DCTN2 RAB5B RPS9 CNP SLC3A2 GPR37L1 RPS13 RAP1GAP PPP2R1A ATP2B1 HBA2 PRNP AMPH NFASC EIF4A1 APOE RAB1A ZMPSTE24 SDHA SYP SNAP25 UBA1 ENDOD1 ATP6V1E1 CLTB GPI CDH2 CCT2 FH HADHA PPP1CA CCT5 MBP BLVRB COX5B EIF2AK2 PGRMC1 PARK7 PSMC1 HSP90AB1 OAT PDIA3 S100B ATP6V1B2 CD47 QDPR ENO2 RAB14 ATP5F1B PSMB6 RAP1GDS1 MAP2 TPD52 SYN1 HNRNPA3 RAB15 RPL7A VDAC1 HNRNPH1 ERLIN2 RPLP1 NDUFV2 SBF1 STXBP1 CCT4 ATP1B3 H2AX GNAZ PPM1F RTN3 CBR1 IDH3G TKT PSMC3 XRCC5 MAT2A NDUFB4 PSMA6 BSG SEC31A TOLLIP EPHX1 COL1A1 PIP4K2B ALDOA DLAT ACTG1 SYT1 PSMB1 NDUFA8 CALM2 BASP1 ALDH4A1 STX1B RHOA UQCRFS1 ACSL4 PAFAH1B3 LRPPRC ACLY GABRG2 WDR1 MAP2K4 ABAT VCAN ANXA1 AARS1 PGAM1 APOA1 SIRPA NDUFA10 ARF1 ATP6V1A RAN PFN1 FLOT1 PALM CSRP1 RPL4 FARSA RPL7 MAPT RAB3A NDUFS1 ATP5PO HTT SOD2 GSTM3 GLUD1 HBB VSNL1 GJA1 ACTR1A CD9 COX6A1 RALA NPEPPS VAMP2 HADHB PDHB RPS7 RAP1B SLC6A1 ATP6V0C COX5A PRKCB LAMP1 SLC25A4 HNRNPU CD81 RAP2A HNRNPA2B1 KRAS SNCG UCHL1 RAB2A AP2A2 GDI1 ATP6V1G2 RANBP6 PGD ATP1A1 AHSA1 YES1 NEBL TUFM YWHAZ VDAC2 FTH1 CALR AGL GNAS PDHA1 TUBA1B TPPP PAFAH1B2 GLUL NDUFS3 IDH3A RPS19 SNCA UBA52 CD59 MTHFD1 SNRPD3 PSAP COX4I1 GNB2 ATP5MG PSMD7 CRYAB ANXA6 COX7A2L SPTBN1 CDC42 PRKCG
Column: 12035_2025_5432_MOESM8_ESM.xlsx-DSY_vs_CTRY-Unnamed_5

Genes (195): POR EEF1A1 MAG HPCAL4 RUFY3 GABRG2 HAPLN1 RAB5B MT-ND2 NEGR1 GLUL HSDL2 CAMK2A RAB3A ANXA11 PEA15 NCAM1 PC P4HB MAP2 SLC25A11 COX6A1 HIGD1A NDUFB10 THY1 CBR1 CD59 CCT5 GAP43 RPL7 ATP5MF PRKACB PYGB FH RALA TPI1 PAFAH1B3 GPM6A VDAC3 VCAN EPB41L3 RAC1 AKR1A1 PRNP CLTB GOT1 MAP2K1 ARHGDIA CYC1 VCP G3BP2 NPEPPS HK1 ANXA5 SYP UQCRB CD47 LRRC47 PKM H4C6 CNP RAP1GDS1 EEF2 RPS2 HSP90AB1 NAP1L1 DCTN2 PADI2 CSE1L TPRG1L PRRT2 SLC3A2 SYN1 FLOT1 NDUFA8 CADM3 PSMC3 CALM3 EXOC6B ANXA6 ME3 HADHA ICAM5 CD9 H1-4 OXCT1 HSPA8 COX5A H2AX RPL9 YES1 TPD52 AP2S1 GNG2 RAB15 GLUD1 EIF2AK2 ATP5F1B PPP2R2D KIF3A SIRT2 PAFAH1B2 SV2A PCBP1 CALM2 RPS8 RAB14 PFN1 AGK PGD RPS19 EPB41L1 BSG SLC8A2 TXN SPTBN1 SV2B PSMC1 RAB35 COX6C EPHX1 PDHB ENPP6 LAMP1 ACLY GNAO1 KRT10 ATP1B3 CDH2 CARNS1 DLST SLC2A1 PSAP PACSIN1 UCHL1 ALDH5A1 CD44 ATP1B2 GJA1 RAB2A PDXK MTHFD1 CDH13 HNRNPA3 ANXA1 H2BC18 SLC25A4 COX7A2 DDX1 RAB7A HADHB NDUFV2 EIF4A1 TPM1 PHB1 PDHA1 DLD GFAP HSPB1 PSMB1 RAP2A FARSA PPP2R1A FGB RAB6B PGRMC1 COX4I1 KIF21A SUCLG1 MAPRE3 GNAZ RAB1A PSMD7 ATP5PF CKB QDPR PGAM1 NCEH1 LPAR1 DLAT STX12 XRCC5 NCKAP1 HSPD1 CD81 ATP2B1 ENO2 RAB10 EEF1G PARK7 COX5B CDIPT HP1BP3 PLP1 CACNA2D1
Column: 12035_2025_5432_MOESM8_ESM.xlsx-DSAD_vs_CTRO-Unnamed_5

Genes (692): GARS1 VPS35 ARL6IP5 HBB MAP7D1 RPS6 ATP2B1 H4C6 H2BC18 SNCA IDH3B NCEH1 RAB35 MLEC ARHGEF2 HSPA9 RAP1GDS1 PC PIP4K2B NPEPPS PADI2 FTL CCT2 GNA11 TKT CNTNAP1 LPAR1 DDX1 DMXL2 PRDX5 RNH1 ACAT2 LY6H CLTB LDHA C1QBP ME3 PLP1 HPCAL4 ATP5F1A TUBA1B RAN ALDH6A1 PCBP1 ABAT NPTX1 VAMP1 CCT5 YES1 MAPRE2 IQSEC1 FITM2 KIF3B PARK7 LAP3 TRIM2 RPS9 CD44 FAM241B RYR2 MOG CCT8 CRKL GNG7 OPA1 G3BP2 RPL23A CRYAB ANXA6 APP PGK1 CYBRD1 KLC1 ATP6V1B2 CALM2 PDIA3 CBR1 MT-ND1 AHSA1 SFXN1 PPM1F NDUFS4 ATP6V1A UBA1 EPHX1 NCAM1 ADD2 IDH3A DST DNM1L TNR GNAZ UQCRC1 GANAB SAMM50 RAB7A CKAP4 DCTN2 SLC1A2 PRXL2A YWHAZ PSMB1 NDUFS8 PREP PSMB6 CYB5B OAT AP2B1 MAP2K1 RAB11B APMAP DPYSL2 DCTN1 MGLL ICAM5 PHB1 NTM CADM2 PSMA5 DYNC1H1 HEPACAM TUBB4A TUFM DSTN H2AX EEF2 TTYH1 PSMA4 PRNP ATP6V0A1 PLEC ACSL6 CRYM HMOX2 DUSP3 NDUFS3 UQCRC2 BCL2L13 LETM1 ATAD1 FLOT1 UBXN6 RAP2A TOLLIP HNRNPR CTNNB1 ADAM22 ALDH4A1 AKR1A1 SEPTIN11 SLC2A1 APOE SLC17A7 S100A1 CFL1 EEF1G CNP PDXK APOA1 TPP1 COX6A1 SLC4A1 ATP6V1G2 MAP2K4 MT-ND2 GNB2 EEF1A1 NSF RPS7 CNDP2 HSP90AB1 MDH2 CAMKV FTH1 PURA GPM6A NDUFV2 UQCRQ PSMB3 PCSK1N SV2A STX16 ARHGEF7 RAB6B SUCLA2 UCHL1 HAPLN1 MTCH2 TECR CYC1 COX5B PRKCG L1CAM NDUFS1 SNRPD3 DCLK1 SEPTIN5 RRAGC PSAP GOT1 RPL9 HNRNPU STX1B EIF3A TXN HP SNCG LRRC47 HYOU1 AKAP12 NHERF1 HADHA SYP ENOPH1 PLXNA4 MAPRE3 RCN2 ARHGAP1 NME2 ATP1B3 BIN1 ATP6V1H HSPA4 TLN2 DLST ANXA11 HNRNPH1 PAFAH1B3 TOMM70 TPM1 EIF4A1 DNM1 FGG STX12 FARSA CYB5R3 CDIPT PDXP VDAC3 MYADM BLVRB STOML2 NCAM2 NCKAP1 RPL4 ALCAM CAP2 RAB5B NDUFS5 DDAH1 CNTNAP2 GET3 CS SLC25A12 IDH2 GDI1 GLUL PSMB2 MAP1B MLC1 ACO2 PPP2R2D PDHA1 RAB2A ATP5PF COL1A1 SBF1 XRCC5 PSMB4 HP1BP3 CAND1 ADD3 NFASC ECHS1 PEA15 LYPLA2 ATP5PB COX7A2L PYGB MT-ND4 KRAS DIRAS1 GLO1 FH CAMK4 RPS3 ATP1A1 DNAJC11 PFN2 CAMK2A SCARB2 EPB41L3 HBA2 SLC32A1 RPS8 ATP1B1 UQCRB CDS2 SYT1 ST13 GAP43 PPIA NDUFA10 ATP5PD CD200 NAPB VCAN NCDN ACTG1 RPLP1 PRDX6 HSD17B12 AK5 KPNB1 BCKDK FLOT2 DNAJC6 OLA1 UGGT1 ABR SEPTIN7 CALR KPNA6 FHL1 RPL7A PRRT2 CADPS SDHA MT-ATP6 ATP5MG CKB FGB AK4 VGF PSMA1 RPS13 PSMC1 PTPN23 PTPMT1 ESYT1 VAMP2 GPI ARL8B RTN1 PRKAR2B CACNA2D1 EIF3F CD81 UBA52 ATP5F1B CTNNA1 SLC1A3 SLC6A1 APOO CORO1A CNTN1 NAP1L1 SPTAN1 FSCN1 DDX19A THY1 SLC8A2 SNAP25 ANK2 SLC1A4 ANKFY1 PRKCB CSRP1 ENDOD1 SCCPDH FASN DYNLL1 SLC25A22 AK1 RPS2 AKR1C1 FXYD6 PLPP3 HPRT1 TRAP1 PON2 CCT6A SLC25A3 AAK1 SIRPA VDAC2 CCT7 SLC30A3 MADD NDUFB10 MVP COL25A1 MFGE8 ATP6V1D CTNNA2 UQCR10 PBXIP1 SCAMP5 AP2A2 MT-ND5 REEP5 USP5 ATL1 HIGD1A MAG SNTA1 HNRNPA2B1 SIRT2 ATP6V0D1 GNA13 DYNLRB1 TMEM109 RAP1B TPD52 SV2B SFPQ GLS CCT4 KCNAB2 DNAJA2 TMT1A SEPTIN4 COX7A2 KIF21A MFF CD47 RTN3 NPTN ANXA5 PTPRN SLC6A17 SLC3A2 PPP3CA FARSB GJA1 RPL7 SH3GL2 NDUFA12 TNC NDUFA8 CPNE6 PSMA2 SCRN1 ATP6V1E1 PHGDH DLD CD9 OXCT1 PSMA7 MAOB NIPSNAP3A SYNJ1 EXOC6B DHX9 RAB10 PHF24 AGL ANXA1 PGRMC1 HSPB1 RPL19 SH3GLB2 HSPA4L ERLIN2 RAC1 MAP2 GOT2 HNRNPK VDAC1 SEC31A IMMT VSNL1 SLC12A5 ARHGDIA PGM1 SEPTIN2 NFS1 STOM ITGB1 HSPE1 CAPZA2 NNT FBXO2 PSMB5 ALDOA TCP1 POR MBP KIF3A RPS19 PACSIN1 PFN1 AMPH PLCB1 ADD1 TPPP AP2M1 PIN1 BSG DIRAS2 DPY30 NDUFB8 HSPA8 PPP1CA CYFIP2 GNG2 LAMP2 XPO1 ALDH2 RPN1 RTN4 GLUD1 HTT NUDCD3 CD99L2 VCP STXBP1 PKM BASP1 TPI1 DLAT SNAP91 ALDH7A1 PGD PRKDC NDUFS2 MAP6 RABGEF1 DPP6 GDAP1L1 HACL2 PSMD7 SOD2 OGDH RUFY3 MAPT PEBP1 ACOT7 COX4I1 AQP1 KIF5A HSDL2 ATP5PO PTGES3 MARCKS SPTBN1 RANBP6 CLTC ITGB8 SUCLG1 H1-4 TPRG1L PRKACB ETFDH CD38 S100B CDH13 CADM3 TMOD2 CAT RAB1A NDUFA5 GPD2 ATP6V0C PSMC3 HNRNPA3 GDAP1 CDH2 AGK COX6C PTPA LGALS3BP LLGL1 ACSL4 ATP5F1C NDUFB11 DPP10 NRCAM GNAO1 LRPPRC GNAQ SYN1 AARS1 RAB15 GSN MAPK1 SYNGR1 GPR37L1 CISD1 HNRNPA1L2 STX7 PTGDS ACTR1A KRT10 OTUB1 A2M SLC25A4 ENO2 PRDX1 CALM3 PGRMC2 ATP5F1D RMDN3 GABRG2 PSMA3 CLDN11 CARNS1 TMX4 CANX CAP1 CCT3 VAPA PGAM1 HADHB LDHAL6B KCNA3 HAPLN2 GFAP GAPDH EPB41L1 EIF5A2 SYNGR3 PDE2A NDUFB4 P4HB ZMPSTE24 EIF2AK2 PAFAH1B2 COX5A PSMC6 MAT2A SCYL1 ATP1B2 LAMP1 UGP2 RHOA ALB PPP2R1A GPM6B ACLY ACTN4 SOD1 ENPP6 AP2S1 DNAJC5 MIMS1 SLC4A4 ATP6V1C1 NDUFV1 SNRPD1 ALDH5A1 WDR1 GNG12 NCAN NEBL ACAT1 HSPA12A MT-CO2 SLC25A11 MGST3 GNAS VPS29 ARF1 CDC42 UQCRFS1 RAB14 PALM LSAMP RPL18 NDUFA9 NEGR1 EHD3 TTN HNRNPH3 ADGRL3 PDHB CYRIA CSE1L HSPD1 NDUFA2 ATP5MF HK1 OMG RAP1GAP MTHFD1 GSTM3 PFKP CD59 GABBR1 QDPR IGSF8 IDH3G
Column: 12035_2025_5432_MOESM8_ESM.xlsx-DSAD_vs_DS-Unnamed_5

Genes (645): FXYD6 COX5B GSTM3 KLC1 SUCLG1 UQCRC1 PRKACB THY1 SOD2 VCAN ARF1 HBA2 ANK2 FLOT1 RTN3 SH3GL2 UBA52 FSCN1 GNG7 TPI1 RCN2 CNDP2 ATP6V0D1 GAPDH CKAP4 FLOT2 CDH13 CACNA2D1 RPLP1 PSMA7 PSMC1 ATP6V1G2 ATAD1 SLC2A1 GPR37L1 CALM2 EEF2 ATP6V1A CFL1 ATP5F1D COX6A1 ALDH5A1 DDAH1 ARL6IP5 ATP5PD ALB CCT8 ESYT1 LAMP1 MLC1 ATP5MG LAMP2 CANX CAPZA2 SCARB2 SNTA1 DPY30 DYNLL1 HSPA8 HYOU1 DHX9 ERLIN2 DST FGG MLEC PDHA1 APOE ALDH4A1 ACTN4 PDXP MGLL IMMT TLN2 TPPP AP2M1 TRIM2 SYT1 GNA13 ABAT NPTN MAG NDUFS5 NDUFS1 NDUFA13 MTCH2 VAPA DNAJC11 CALM3 LY6H VCP HADHA PLPP3 UGGT1 NDUFA2 PGRMC1 APOO PSMB3 HNRNPR ATL1 ATP5PF VSNL1 OPA1 TMT1A GNAS PCBP1 PTGES3 DDX19A CRKL NSF LGALS3BP NDUFA10 HAPLN2 IDH3G MFF RPL18 HMOX2 PURA CD59 CDS2 GABRG2 FASN HACL2 AAK1 CADM2 HBB TECR SYNGR3 MYADM SYP CTNNA1 SLC25A12 RANBP6 BLVRB NDUFV2 HNRNPA3 LRPPRC PAFAH1B2 CAP2 NCAN CDH2 PDHB ABR COL1A1 HK1 PCSK1N AK4 MT-ND4 ACAT1 H4C6 DNM1 ATP6V1E1 NDUFA9 CYC1 ATP1A1 PGK1 PGRMC2 PEA15 PTGDS CYB5R3 PEBP1 RPS6 TRAP1 MT-ATP6 ATP2B1 CNTNAP2 PIN1 SLC32A1 AHSA1 MIMS1 STX1B ATP5MF MAP2K1 ITGB1 C1QBP HEPACAM SFPQ SLC1A4 RPS13 AKAP12 AGK ALDOA CCT6A SAMM50 VAMP2 CYRIA SEPTIN5 RAC1 IDH3B TMX4 DPYSL2 SEC31A PSMB2 ETFDH YES1 HNRNPA2B1 HAPLN1 ANXA6 KCNA3 PSMC6 RAP1GDS1 EIF2AK2 OXCT1 PPP2R1A BCKDK SNRPD1 PRKDC ENDOD1 GPM6A CNTN1 FTH1 FAM241B PRKAR2B FHL1 DNAJA2 H1-4 NNT RNH1 RPL4 PGD GSN RPL7 PALM SUCLA2 MARCKS TXN USP5 TUBA1B FTL SLC4A4 OTUB1 REEP5 LYPLA2 PSMA1 HNRNPH1 ATP6V1B2 GFAP PTPA RALA UQCRB PSMA3 AK5 FARSB ANXA5 RPS2 STX16 STXBP1 IDH2 CSE1L CORO1A SYNGR1 CLTB PRNP MBP TPM1 ACSL4 ACSL6 SH3GLB2 CCT7 ALDH2 GNAO1 EPHX1 DIRAS1 PSMB6 DPP10 LSAMP ARHGEF7 CYB5B VDAC2 MDH2 PDIA3 SIRPA DYNC1H1 BSG SNCG HSP90AB1 CD200 SEPTIN11 PSMA4 CCT4 SYN1 DSTN TMEM109 GNA11 TOMM70 RPS3 HSPA9 TCP1 PIP4K2B PHB1 LAP3 CD38 HNRNPK GNG2 OMG PSMD7 ZMPSTE24 S100A1 SEPTIN7 NAP1L1 KPNB1 EEF1G GARS1 ADD2 GPI APOA1 ATP6V1D FGB ANXA1 RAN NDUFA12 PTPN23 ATP5PO PTPMT1 GNB2 AKR1A1 MAT2A ATP1B2 ACOT7 EHD3 VDAC1 FH WDR1 NDUFS8 RMDN3 GNAZ GPM6B SDHA PSMB4 MTHFD1 AARS1 IGSF8 MADD VAMP1 MAP7D1 RTN4 RPL19 PLXNA4 PFN1 CBR1 CRYM RHOA NCDN CAMKV ARHGAP1 KCNAB2 MT-ND1 SNRPD3 SLC12A5 NDUFV1 ARHGDIA SCRN1 AMPH MAOB GLS SFXN3 NCAM2 RAB11B FARSA ATP5PB NDUFA8 PLP1 SNCA HNRNPU SCYL1 HSPA4 ATP5F1C EIF3F SLC1A2 RTN1 ADGRL3 LDHAL6B PTPRN ACTR1A PPP3CA HSPA4L PACSIN1 HSPD1 RPL7A SLC17A7 GANAB GNAQ NTM ACTG1 PSMA6 CPNE6 KRAS ATP1B3 BCL2L13 AKR1C1 APP ACLY H2AX CCT3 P4HB KIF3B PSAP UBA1 L1CAM PBXIP1 ADAM22 UQCR10 NDUFB4 NDUFS4 SLC25A3 CLTC ENO2 OAT MT-ND2 RAP1GAP A2M ATP6V1H AP2B1 DCLK1 PRKCB SEPTIN2 SLC6A17 SLC25A11 EEF1A1 CAT GOT2 NDUFS3 CAP1 CS ATP6V0A1 SLC25A22 ITGB8 ATP1B1 RABGEF1 DMXL2 SLC30A3 PDXK PSMC3 HSPB1 AQP1 UCHL1 MVP SLC25A4 HTT STX7 NCAM1 COL25A1 XRCC5 HADHB CSRP1 RPS7 KPNA6 DCTN2 SYNJ1 GAP43 NFS1 S100B PFKP PRDX1 NRCAM PSMA5 GLUL RAP2A GDI1 TPD52 PKM DPP6 AP2A2 SLC1A3 COX4I1 ME3 MGST3 ARL8B SNAP91 GET3 DDX1 SBF1 TMOD2 OGDH IQSEC1 PARK7 PYGB AK1 PC CRYAB DYNLRB1 RAP1B OLA1 UGP2 PREP ALDH6A1 MAPT NEBL TKT NAPB QDPR IDH3A MT-CO2 MOG STOML2 GLO1 GJA1 RPL9 ATP6V0C COX5A CNTNAP1 ALDH7A1 TNC DCTN1 UQCRC2 CADPS KIF5A PSMB5 NPTX1 NPEPPS DNM1L CCT5 COX7A2 CDC42 SLC3A2 HNRNPH3 RPS8 NDUFS2 GPD2 HSPA12A PON2 VPS35 APMAP ATP6V1C1 DLD ADD3 GNG12 PSMA2 NDUFB11 RPN2 LDHA GOT1 MAP1B UBXN6 ALCAM MAP2K4 ECHS1 PDE2A SCAMP5 ACAT2 MT-ND5 PRKCG PGM1 MAPRE2 NDUFA5 GDAP1 AGL TUFM RPS9 CALR FITM2 MAP6 ADD1 PRDX6 SEPTIN4 CCT2 PGAM1 ENOPH1 ARHGEF2 NME2 TTYH1 HP SNAP25 COX7A2L EIF4A1 SFXN1 EIF5A2 ANKFY1 FBXO2 PRDX5 SLC4A1 DIRAS2 AP2S1 ATP5F1B LETM1 PFN2 CTNNA2 ATP5F1A DNAJC6 TTN MAPK1 SPTBN1 EIF3A NIPSNAP3A PSMB1 HSPE1 CISD1 XPO1 NHERF1 CKB MFGE8 ST13 NDUFB10 CTNNB1 HPRT1 UQCRQ VPS29 CLDN11 CD99L2 GLUD1 SPTAN1 MAP2 RYR2 DUSP3 NDUFB8 PPM1F RPL23A TNR SLC6A1 RRAGC PLEC KRT10 TUBB4A COX6C PRXL2A TOLLIP ACO2 SCCPDH HSD17B12 CNP PPP1CA PHGDH YWHAZ HNRNPA1L2 ANXA11 RPN1 BASP1 POR CYFIP2 CDIPT LLGL1 UQCRFS1 TPP1 VGF NFASC LPAR1 STOM SOD1 PPIA CAMK4 GABBR1 PLCB1 GDAP1L1 RPS19 BIN1 DNAJC5
Column: 12035_2025_5432_MOESM8_ESM.xlsx-CTRO_vs_CTRY-Unnamed_5

Genes (395): PRKDC ABAT KRAS RAB7A TOLLIP FLOT1 PIP4K2B PPIA CALM2 MAG PSMC3 PSMA6 PGD CLDN11 AQP1 POR HSPA8 SLC1A3 L1CAM ADD1 SNAP25 RPS8 DDAH1 HSPB1 HAPLN1 RAP2A CCT5 PSMD7 ATP2B1 CD47 GNAZ SNRPD1 PAFAH1B2 VCP ANXA11 AKR1A1 ATP5MG NME2 PFN2 SFPQ FGB GDI1 HADHA EIF2AK2 TPM1 RANBP6 RPL23A QDPR EPHX1 GOT2 UQCRB COX6A1 EPB41L1 AHSA1 FTH1 CCT8 RPS9 ACSL4 ADD2 COX5A USP5 APP PRDX6 GNAS PPM1F PSMC6 GJA1 PRKCG H1-4 UCHL1 CSE1L HNRNPH3 PGM1 RAB6B MTHFD1 ATP5F1C GARS1 HNRNPU FH PSMB3 CDH2 GSTM3 HSP90AB1 H4C6 REEP5 ARF1 PGAM1 FGG PPP2R1A EEF1A1 RHOA PREP HK1 PPP1CA CTNNB1 SLC25A11 HP SYN1 ZMPSTE24 APOA1 MBP KRT10 CYC1 ATP6V1C1 ATP6V0D1 BASP1 PRKACB UBA1 ANXA1 GNAO1 RPN2 ACTR1A CNP HBB RPS13 SYP MT-ND4 RAN SLC6A1 PRKAR2B PDIA3 CCT2 KBTBD11 RAB3A DLST VDAC2 NDUFS2 IQSEC1 RAB10 GNB2 GPD2 PAFAH1B3 COL1A1 TOMM70 ALB SDHA EIF4A1 FASN BLVRB HPRT1 PARK7 LRPPRC CCT4 SNRPD3 MAT2A DNAJC6 KPNA6 SPTBN1 GLUL PRNP UQCRFS1 RPL19 ENO2 HNRNPK GAP43 ANXA6 PYGB ALDH4A1 SNCG OAT CRIP2 BSG AARS1 ATP5F1D GAPDH NDUFS1 GPM6A AMPH MAPK1 DSTN APOE AP2S1 MDH2 PRKCB STX1B MARCKS IDH2 SUCLG1 CLTB NDUFS5 RPL7A MT-ND5 IDH3A UQCRC2 ATP6V1B2 YES1 OPA1 HNRNPH1 PRDX5 RPS7 ALDH5A1 DCTN2 RPL9 RPLP1 COX4I1 RAB35 SOD1 VDAC1 NDUFV1 LETM1 HSPD1 COX6C ANK2 SLC3A2 RAP1GAP NDUFA10 NDUFA8 CD200 MAP2K4 PSMC1 UQCRC1 PSMB4 GSN PTGDS HTT NPEPPS NDUFV2 CLTC LAP3 ATP5F1B STXBP1 HNRNPCL1 SLC25A3 LAMP1 VAMP2 RAB14 GOT1 SNCA GLUD1 ATP6V1G2 ATP6V1A UBA52 PHB1 YWHAZ RPS19 CTNNA1 ENDOD1 SLC1A4 PSMB1 PC GLS RAB15 PEBP1 EPB41L3 RPL4 ARL6IP5 GNAQ DNAJA2 RPL7 LAMP2 DYNLL1 CD9 COX7A2L CCT3 LYPLA2 ATP5PO MT-ND2 PDHA1 CD81 HSPA9 ANXA5 S100B GABRG2 PKM CAP2 SNAP91 CD59 SIRPA PURA ATP5PF ACLY RNH1 ERLIN2 ALDH7A1 PSMB5 HADHB H2AX CKB DLD CALR SLC2A1 EEF2 GPR37L1 CALM3 FTL PGRMC1 HSPA4 CDH13 ATP6V1E1 TUBA1B NEBL ST13 PSMB6 CDC42 PALM RPS2 PSAP CAPZA2 MAPT VSNL1 TUBB4A SLC4A1 PSMA5 TXN FARSA SEC31A GNG2 ALDH2 RAB5B NSF MAP2 GPI RTN3 ARHGDIA RAP1GDS1 ATP6V0C RPN1 RALA ECHS1 ATP1B1 CSRP1 ALDOA PGK1 AP2B1 TPPP AGL CCT6A DUSP3 RAC1 ATP5PD RPS6 SBF1 RAB2A OXCT1 HNRNPA2B1 P4HB CANX PDHB TPD52 THY1 A2M ATP1B3 HNRNPA3 MT-ATP6 VCAN CBR1 NAP1L1 DIRAS1 TPI1 ATP1B2 CAT CRYAB AP2A2 PDXK RAP1B WDR1 MT-ND1 SLC25A12 NDUFB4 ACTG1 SLC25A4 CACNA2D1 CRKL TUFM NFASC MAP1B PFN1 XRCC5 SOD2 CD38 NCAM1 COX7A2 PLP1 ATP5MF PSMB2 TKT AK1 LY6H GNA11 COX5B SLC1A2 GFAP DLAT SYT1 ITGB1 RAB1A KCNA3 HSPE1 CNTNAP1 CD44 NDUFS3 ATP1A1 IDH3G CS HBA2
Column: 12035_2025_5432_MOESM9_ESM.xlsx-DSY_vs_CTRY-Supplementary_table_10_List_of_network_nodes_identified_by_STRING_software_Excel_sheet_with_DS_vs_CTRY_comparison_group

Genes (209): QDPR PSMB1 PHB1 CD59 THY1 PEA15 GAP43 H4C6 GNAO1 CALM2 HSPD1 FLOT1 AKR1A1 TXN GOT1 SLC25A4 BSG MAP2K1 RAB7A PDHA1 GLUL EPB41L3 PAFAH1B3 ATP1B2 FH P4HB CBR1 EEF1A1 PC MAPRE3 SYP CD47 CCT5 ALDH5A1 SIRT2 EXOC6B PGRMC1 PADI2 PYGB RAC1 CACNA2D1 COX5B NCEH1 GJA1 SLC25A11 MAG RAB14 KIF21A VCP EPHX1 EEF2 RAB3A CYC1 HP1BP3 CYBRD1 EPB41L1 STUM XRCC5 PRRT2 DLAT HNRNPA3 YES1 RPS2 PDHB ARHGDIA SUCLG1 RAB10 HSPA8 PCBP1 RAB5B H1-4 HPCAL4 ATP5MF CORO2B SLC3A2 TPD52 ANXA11 KIF3A EIF2AK2 PPP2R1A ATP1B3 NAP1L1 CALM3 PGD HADHA PARK7 HSDL2 SLC8A2 NDUFV2 GABRG2 PSMD7 SYN1 DDX1 PACSIN1 SDR39U1 H2BC18 OXCT1 UQCRB PKM LAMP1 CAMK2A PPP2R2D DLD NCKAP1 MAP2 HK1 CD9 HAPLN1 AP2S1 RAB15 CEND1 CDH2 SV2A RAB6B POR PDXK NDUFA8 ENPP6 G3BP2 CKB FARSA SV2B PFN1 LRRC47 ANXA5 NUDCD3 COX7A2 EIF4A1 RPL7 COX5A CD44 CD81 NDUFB10 ME3 PRNP HSP90AB1 VCAN KRT10 LPAR1 ATP5PF STX12 CNP HADHB RAB1A ACLY RPS19 TPI1 ICAM5 AGK DCXR H2AX PHF24 WDR37 CSE1L CDIPT GNAZ RUFY3 PSMC1 RAP2A ATP5F1B COX6A1 DCTN2 SPTBN1 PSAP PRKACB TPM1 GNG2 FGB RPL9 RAB35 PGAM1 ANXA1 RNASE10 RNH1 SLC2A1 DLST CDH13 COX6C HIGD1A CARNS1 ANXA6 NPEPPS GPM6A RAB2A EEF1G VDAC3 CLTB PLP1 ENO2 CRIP2 COX4I1 MT-ND2 GLUD1 HSPB1 RALA CADM3 NEGR1 PAFAH1B2 RPS8 TPRG1L ATP8A1 RAP1GDS1 UCHL1 GFAP NCAM1 MTHFD1 CAND1 ATP2B1 PSMC3
Column: 12035_2025_5432_MOESM9_ESM.xlsx-DSAD_vs_CTRO-Supplementary_table_10_List_of_network_nodes_identified_by_STRING_software_Excel_sheet_with_DSAD_vs_CTRO_comparison_group

Genes (708): SYNGR1 CD38 NCDN ATP5MF RAB1A NEGR1 CCT7 MLC1 RUFY3 SLC44A1 GLUD1 CS CD47 VAPA VCP ABAT FAM241B GNAQ TTN ATP1B1 MAPT IMMT ADGRL3 PLXNA4 SFXN1 GNAO1 DCTN1 PDXP CD99L2 TTYH1 GARS1 SCRN1 RPL18 PDIA3 PSMA1 MTCH2 UBA1 NAPB GSN CDH13 RPS19 GAPDH MAOB LSAMP RTN1 PFN2 PALM TOLLIP TECR AQP1 ARF1 SLC25A4 MAP2 ANXA6 TPRG1L PTPA FLOT1 RCN2 PSMA3 TNC CLTC UGP2 CNDP2 RRAGC VAMP2 ACOT7 MT-ND2 SLC17A7 PGAM1 HMOX2 SLC60A1 PTPN23 GLO1 EXOC6B TPI1 H4C6 RPL9 TRIM2 ATP5PF SUCLA2 VDAC1 NCEH1 PTPMT1 ITGB1 PON2 HSPB1 FLOT2 NRCAM SLC4A4 SNCG SDR39U1 PYGB NIPSNAP3A MOG BASP1 NHERF1 OGDH SYT1 ATP5F1D ADD3 HNRNPH1 MAPK1 SEPTIN11 TMT1A FHL1 PDHB PHGDH DLST TPPP ALDH6A1 MVP GABRG2 DSTN ATP1B3 AGL UQCRC2 NDUFA12 RPS13 PSMB5 ATP1A1 C1QBP CTNNB1 TXN NDUFS1 ACSL4 GABBR1 GAP43 SAMM50 EIF3F CARNS1 DHX9 GNAZ CYB5R3 CORO1A WDR37 DCTN2 PSD3 VPS29 GJA1 CISD1 PRKDC RTN4 COL25A1 PRNP HSPA9 KIF21A ATP6V1G2 ALB LY6H SBF1 SLC25A22 ENO2 BCL2L13 ENDOD1 RPL4 NDUFB11 NME2 ALDH4A1 POR NDUFA8 SLC4A1 CPNE6 HAPLN1 PRKACB LYPLA2 SNTA1 PSMB4 CANX RAP1B PGK1 ACLY ALDH2 DUSP3 DNM1L CEND1 CLTB DLAT EIF5A2 CYBRD1 NFS1 TKT ATP6V1E1 BLVRB ADD1 LDHAL6B CCT4 PLCB1 PTGDS NDUFS5 MT-ND5 CAMK2A CALR KPNA6 APOA1 PLP1 NSF ATP6V1C1 MTHFD1 GPR37L1 CADM2 ACAT1 SLC1A4 AAK1 SLC25A11 PHB1 VDAC2 LAMP2 OPA1 PHYHIPL EEF1A1 ATP5PD FXYD6 HPRT1 MT-ATP6 PSMA7 CD81 AKR1A1 NCKAP1 RAB6B ATP1B2 AK1 MT-ND4 YWHAZ FTL A2M IQSEC1 MAT2A IDH3G CLDN11 SLC12A5 AKR1C1 SUCLG1 EEF2 NFASC TNR CCT5 ACSL6 GOT2 UQCRQ AMPH FARSB RPL23A ARL6IP5 S100A1 COL1A1 OXCT1 RTN3 GPD2 QDPR OAT PARK7 SPTBN1 MADD RPL7A SNRPD1 HNRNPU DDAH1 HNRNPA3 DNAJC6 COX5B PDXK COX6C ACO2 TOMM70 GNA13 PFKP DNAJA2 PC H1-4 TCP1 AHSA1 REEP5 BSG DPY30 STXBP1 RABGEF1 VCAN FGB CCT3 HSPD1 WDR1 ATP6V0D1 PIN1 HP1BP3 COX7A2 RAB15 SIRT2 PSMB3 EPB41L3 CKAP4 ACAT2 SNAP91 MBP NDUFB10 PRKCG ICAM5 RYR2 SLC25A12 ATP5PO KIF3A DPP6 EIF2AK2 CADPS GDI1 ENOPH1 AGAP3 FBXO2 OMG CSE1L STX12 SPTAN1 SLC30A3 DPP10 TPM1 L1CAM GDAP1L1 SCCPDH SLC1A2 RPS8 ANXA5 NNT SEC31A GNAS ATP5F1A VPS35 RAB11B RAB14 CKB BCKDK MT-CO2 KCNA3 HNRNPH3 SEPTIN2 IDH3A PREP TMEM109 PLEC RAN DMXL2 ACTN4 GET3 SYN1 APOE SH3GLB2 RPS9 TUBA1B CNP PURA PADI2 KLC1 ATP6V1B2 HSPE1 H2AX IDH3B VAMP1 MAG XPO1 RPS7 AP2B1 VSNL1 PIP4K2B HADHA UBXN6 DNAJC11 STUM BIN1 SLC1A3 MAP6 MAP7D1 PRDX6 MYADM PPP2R2D STX16 GLUL RHOA ATAD1 RAP2A ST13 NCAM1 HYOU1 NDUFS4 ALCAM S100B HNRNPK PSMB1 ATP6V1H PSMB2 MAP2K4 GNG12 CAMKV ARHGAP1 SFPQ NUDCD3 NDUFV2 CAP1 RPLP1 MFGE8 CRIP2 SDHA HSPA4L PGRMC2 RANBP6 CAND1 ECHS1 ARHGEF2 TUFM CYC1 OTUB1 PEA15 FGG SYP RMDN3 NDUFB4 ARL8B RAB2A PBXIP1 PPP3CA PPP2R1A SLC8A2 CFL1 CAMK4 AP2M1 NDUFA9 PDHA1 PLPP3 ATP6V1D PRKCB CTNNA1 UQCRB HAPLN2 SNAP25 PFN1 STOML2 G3BP2 LAP3 CORO2B H2BC18 DCXR ITGB8 DST DDX19A NDUFA5 CD59 CYB5B CRKL KRT10 LETM1 ALDH7A1 NPTN TRAP1 ZMPSTE24 IDH2 MLEC SLC6A1 SNRPD3 ANKFY1 ATP6V0C SLC6A17 OLA1 ANXA11 CNTN1 CTNNA2 COX7A2L DNM1 GNA11 RAB7A UQCR10 CNTNAP2 SEPTIN4 COX6A1 APMAP COX5A HIGD1A CDC42 MFF ARHGEF7 KIF3B PHF24 CAT ACTR1A EPHX1 RPS3 RPL19 UCHL1 MAP2K1 NDUFS2 CYRIA CRYM RAB35 CNTNAP1 SIRPA PTGES3 ATP8A1 PSMD7 KBTBD11 CACNA2D1 ADAM22 EIF3A PSMA4 HSPA12A ACTG1 STX1B FSCN1 MAPRE2 PGD YES1 EIF4A1 MGST3 RAP1GAP RPN1 XRCC5 SLC25A3 PSAP ESYT1 AKAP12 SCAMP5 KRAS CDIPT COX4I1 MGLL GFAP DIRAS1 PSMB6 ALDOA NCAN SYNJ1 ETFDH SLC32A1 HSPA4 PRXL2A ATP5PB NDUFS8 RAP1GDS1 GOT1 ERLIN2 GNG2 VGF CBR1 HPCAL4 MT-ND1 ANK2 PSMC6 ATP2B1 HTT DDX1 AGK HACL2 PSMA2 SCARB2 PSMA5 UBA52 GDAP1 SH3GL2 ENPP6 SEPTIN7 CCT6A STOM PPIA PRRT2 ADD2 AK5 APOO RNH1 TPD52 FITM2 NPEPPS ANXA1 ATP6V0A1 NAP1L1 DYNLL1 CDS2 PRDX1 GANAB EEF1G GLS MIMS1 FARSA DNAJC5 ATP5F1B RPS2 CALM2 AARS1 LPAR1 HSP90AB1 IGSF8 NDUFA2 PGRMC1 MAP1B TMX4 CDH2 AK4 SCYL1 UGGT1 TMOD2 PCSK1N DPYSL2 MAPRE3 MARCKS RPL7 SLC3A2 NDUFA10 KCNAB2 ME3 PDE2A SOD2 NDUFV1 CD200 RNASE10 P4HB PTPRN EPB41L1 ALDH5A1 ATL1 LGALS3BP MDH2 GNB2 GPM6A HSPA8 RAC1 LLGL1 DYNLRB1 EHD3 CALM3 HNRNPCL1 STX7 NDUFS3 RAB10 PEBP1 GSTM3 SV2A ATP6V1A UQCRC1 FH DYNC1H1 HBB CD44 ATP5F1C LDHA PRKAR2B PSMC3 DCLK1 SOD1 SV2B FTH1 HK1 LRRC47 TPP1 AP2A2 PPP1CA NCAM2 PKM PPM1F APP SLC2A1 CRYAB PCBP1 SYNGR3 KPNB1 LRPPRC DIRAS2 CAP2 CCT2 HBA2 NTM LAMP1 HADHB RAB5B ABR UQCRFS1 USP5 CADM3 HNRNPA2B1 GPM6B CSRP1 PAFAH1B2 PACSIN1 NPTX1 AP2S1 HP PSMC1 DLD GNG7 ARHGDIA ATP5MG RPS6 TUBB4A GPI VDAC3 PAFAH1B3 PRDX5 CD9 HSDL2 SNCA HSD17B12 HEPACAM FASN CYFIP2 CAPZA2 CCT8 PGM1 NDUFB8 KIF5A NEBL HNRNPA1L2 SEPTIN5 HNRNPR TLN2 THY1
Column: 12035_2025_5432_MOESM9_ESM.xlsx-DSAD_vs_DS-Supplementary_table_10_List_of_network_nodes_identified_by_STRING_software_Excel_sheet_with_DSAD_vs_DS_comparison_group

Genes (655): SPTBN1 CCT6A GARS1 COL25A1 SLC1A4 NFASC PSMA2 AP2M1 CAP1 PTPRN FGG RNASE10 ALB PGD RANBP6 NDUFS2 UQCRC2 ATP2B1 COX6C GNAQ LGALS3BP ACOT7 VSNL1 NRCAM ITGB8 PSMD7 PDXP REEP5 SFXN1 GAPDH TMT1A MGLL PRDX6 ANXA1 SLC3A2 APOO MAP2K1 AK4 IDH3G ADD2 MAPK1 AARS1 ACSL4 LRPPRC ATP6V1C1 PLP1 PHB1 CYB5B COX7A2 DCTN1 DCLK1 DNAJC5 MAP1B RAC1 CAT CSRP1 PDIA3 PSMA4 NCAN PSMA5 MAG AKR1A1 PDE2A HTT NAPB HK1 PSMC1 CFL1 ANXA11 SLC25A12 GNAZ CTNNA1 UQCRFS1 VAMP2 YWHAZ ACAT1 S100B SYT1 QDPR IGSF8 PHGDH PSMC6 HNRNPH3 PBXIP1 SUCLG1 GOT1 TPI1 MLC1 SEPTIN11 BIN1 KCNAB2 RPL23A RPL7 PSMB6 SCCPDH HNRNPU RPL18 PGAM1 AGL SLC12A5 ANXA6 UBXN6 CD59 PTPA RPS9 PPIA RPL19 MYADM USP5 NCAM1 SLC6A17 CDC42 ENOPH1 PEBP1 ZMPSTE24 PFN1 RPS6 SEPTIN2 ATP5PB PDHB AP2A2 RPLP1 MBP STOM CANX MT-ND2 TMX4 ACLY CNDP2 DDAH1 HSPA12A HNRNPA3 MT-ND4 SUCLA2 ATP6V0C PTGES3 HEPACAM CADPS VGF MAOB RABGEF1 FTL RALA TCP1 FITM2 SNAP91 NDUFV1 MVP ANK2 C1QBP NDUFS8 ERLIN2 COX7A2L MTHFD1 GOT2 NFS1 GAP43 GPR37L1 CNP CCT7 PEA15 GABRG2 RHOA SEPTIN4 IDH2 POR NDUFB11 SDHA GNA13 PRNP GET3 VAMP1 AK5 TRIM2 RPS3 CSE1L UCHL1 FASN ADD1 PSMA6 NDUFB10 COL1A1 HNRNPH1 CCT2 GNAS UQCR10 TUBB4A AQP1 HADHB UBA1 ATP6V1B2 HNRNPCL1 HSPE1 NPTN FXYD6 SIRPA ATP1A1 PSMA1 MT-CO2 PSMB3 PRKAR2B GLO1 HACL2 GPM6B NDUFS3 UGP2 TTYH1 CTNNA2 RTN4 PGM1 CRYM PYGB DHX9 SLC25A3 AKR1C1 CDS2 NCDN NDUFA9 ATP5F1A APMAP DMXL2 SFXN3 UQCRB MAT2A NEBL MARCKS STX7 UQCRC1 PSMB2 IQSEC1 GANAB SLC44A1 GNG2 COX5A RPS13 CCT3 HSPA9 HPRT1 HNRNPA2B1 MT-ATP6 TNR GDAP1 KPNA6 PGRMC2 APP UQCRQ PLCB1 TECR PSMB1 GJA1 SNRPD1 RPS8 KRT10 ENO2 ACTG1 RAB11B RPN2 COX5B XRCC5 LYPLA2 NDUFS4 GLUL KIF5A MAPT CKAP4 CORO1A GNB2 SYNGR3 DUSP3 ATP6V0D1 ALDOA ARL8B ATP6V1G2 CCT8 RNH1 ADAM22 PIP4K2B DDX1 ALDH7A1 PLPP3 EEF1G EIF3F DIRAS1 ATP6V1H NDUFA10 ATP5PF HP ATP6V1D OMG KLC1 ALDH6A1 BCKDK HSPB1 LSAMP SH3GLB2 CDIPT PRKDC FARSB ATP5MF LDHAL6B CALR COX6A1 DPP10 MOG NDUFA2 LDHA KPNB1 XPO1 PLXNA4 HMOX2 MFGE8 MAPRE2 L1CAM OXCT1 CALM2 ENDOD1 NPEPPS EEF2 MAP7D1 SOD1 CISD1 PRDX5 SNAP25 PDHA1 PREP ATP5F1B UBA52 CLDN11 SNRPD3 PGK1 SLC1A3 DYNLL1 ADD3 TKT ATP5F1D STX1B ACSL6 SLC32A1 WDR1 PFN2 RRAGC UGGT1 NME2 HNRNPA1L2 IDH3A OLA1 RCN2 CNTNAP2 PIN1 PRKCG RTN3 SLC1A2 PSAP TUBA1B SLC17A7 DNAJC6 ARL6IP5 BLVRB ATP6V1A PTGDS AGK AKAP12 NDUFA5 AMPH SLC25A11 ARHGEF7 GNAO1 NSF MGST3 SCAMP5 SLC4A4 GPD2 CAMK4 SLC2A1 PGRMC1 HBB KBTBD11 DST TPD52 SEPTIN7 CBR1 CNTNAP1 APOE TNC CCT5 PURA SYNGR1 ANXA5 AGAP3 SAMM50 HSD17B12 HBA2 ACO2 SPTAN1 ATAD1 RAP1GAP RPL7A NIPSNAP3A DPP6 PRKCB PRXL2A NAP1L1 DDX19A ADGRL3 CYB5R3 FLOT1 OPA1 PALM MT-ND1 EIF3A MT-ND5 SOD2 MIMS1 NCAM2 CALM3 MAP6 GNG12 LLGL1 ATP1B3 NDUFV2 VPS29 NDUFS5 PCBP1 CCT4 HNRNPK ST13 NDUFA8 PARK7 CADM2 PSMB5 EEF1A1 ETFDH AAK1 MAP2K4 SLC60A1 PSD3 NDUFA13 HSPA4L GFAP MDH2 PC ARHGAP1 TPPP DYNLRB1 TOMM70 CDH13 ITGB1 FHL1 DYNC1H1 ABAT ARHGDIA VDAC2 ARF1 YES1 OGDH ATL1 FARSA KRAS SCYL1 PSMC3 RPS2 ATP6V0A1 SLC6A1 ATP6V1E1 NDUFB8 LAMP2 FTH1 HAPLN1 LAP3 CKB MTCH2 NDUFB4 ACAT2 CLTB RMDN3 MFF HYOU1 SYN1 SEPTIN5 PTPN23 ALDH5A1 HSP90AB1 PLEC MLEC DNAJC11 GNG7 CAMKV VAPA FLOT2 CYRIA CTNNB1 FH H1-4 DNAJA2 EPHX1 HNRNPR FAM241B AK1 PDXK RPL9 ME3 ATP5MG KCNA3 CD200 PSMB4 LY6H PRKACB SNTA1 NDUFS1 ANKFY1 SCRN1 ACTN4 PON2 NDUFA12 CAPZA2 OAT PPP2R1A SNCA LETM1 DLD IMMT EIF2AK2 GNA11 ATP5PO HAPLN2 SLC4A1 DSTN BCL2L13 ATP5F1C FSCN1 RAN SH3GL2 ATP1B2 NTM TUFM CRKL TRAP1 TOLLIP RYR2 VCP ARHGEF2 RAP2A BSG PRDX1 ACTR1A AP2S1 S100A1 GDAP1L1 TLN2 GPI CD38 CDH2 TXN PHYHIPL RPN1 SBF1 ATP1B1 SYP NNT NPTX1 VDAC1 PPP3CA ALCAM CACNA2D1 SLC25A4 SLC25A22 SCARB2 RPS7 MAP2 LAMP1 TMOD2 PKM TTN H4C6 OTUB1 GSTM3 HSPA4 GABBR1 EIF5A2 ALDH2 EHD3 FBXO2 PTPMT1 AP2B1 ESYT1 A2M CRIP2 APOA1 CYFIP2 H2AX GDI1 DNM1L STX16 SEC31A STOML2 SLC30A3 P4HB AHSA1 FGB RTN1 CNTN1 GSN MADD COX4I1 ECHS1 GLUD1 HSPD1 VPS35 PPP1CA RAP1GDS1 HSPA8 GPM6A SDR39U1 PCSK1N DNM1 RPL4 CD99L2 CLTC DPY30 BASP1 SYNJ1 DCTN2 HADHA THY1 KIF3B RAP1B CRYAB PACSIN1 IDH3B TPP1 PAFAH1B2 CAP2 VCAN CS TMEM109 PPM1F CPNE6 ABR STXBP1 PSMA3 PSMA7 NHERF1 LPAR1 DPYSL2 GLS DIRAS2 PFKP SFPQ ATP5PD EIF4A1 TPM1 CYC1 SNCG ALDH4A1 RPS19
Column: 12035_2025_5432_MOESM9_ESM.xlsx-CTRO_vs_CTRY-Supplementary_table_10_List_of_network_nodes_identified_by_STRING_software_Excel_sheet_with_CTRO_vs_CTRY_comparison_group

Paper: PMC12638384 (part 1 of 2)
